Gene lists read by software from the paper's tables and supplementary files (Rummagene). Names were converted to human gene symbols, whatever the organism studied; row order is not kept.

Genes (5): ALDH1A1 CD44 FUT4 LGR5 SOX9
Column: 13287_2024_Article_3989.nxml-Table_1-Maker

Paper: PMC11515228
